Paper: PMC11447900
Gene lists read by software from the paper's tables and supplementary files (Rummagene). Names were converted to human gene symbols, whatever the organism studied; row order is not kept.

Column: CAS-115-3305-s001.docx-2-Gene_name
Genes (132): ITGB3 PIK3R2 FSTL1 PAGE5 MCL1 EFEMP2 PLEKHB2 HMGB1 SLC1A5 TM4SF1 CA9 STUB1 SLC16A3 SQSTM1 PCOLCE HSP90AA1 WARS1 COL6A1 TRIT1 FTH1 KYNU PTMA CARM1 ANXA1 NOLC1 PSAT1 LOXL1 MMP1 PGK1 TPM2 ATP5PB MT-CO3 PTP4A1 ZC3HAV1 MT-CO1 FAM114A1 CLU COL1A1 PSMA6 PHGDH TSKU MRPS2 LDHA ISG20 CD44 KRT18 PPP1R15A ME2 NME1 CTSL MT2A IER2 GJA1 PMAIP1 MAEA HLA-DRA HSPA5 MT-ATP8 NCBP2 TGFA FAM3C H1-0 NUPR1 TRIB1 GANAB RPL17 VAT1 NDUFS8 COL1A2 PIN1 ABCB1 DDIT4 S100A2 ATP5MC2 RAB11B MT-CO2 HDAC2 PIGT FTL MT-ATP6 DCXR CNN2 SLC7A11 LTBP3 CRABP2 CXCL8 GRAMD1B BASP1 ANPEP INHBA ATP5F1A RAD23A HK2 NQO1 RPS4Y1 TAF6 RND3 COL12A1 PYGB PLAU MCM7 TUBA1B SLC25A3 LIMD2 GPAT3 EMC6 IGFBP3 COL3A1 IFITM3 COL6A2 COL6A3 PDGFRA SLC3A2 PLIN2 TUBA1A TFPI2 TPM4 DCBLD2 VIM PFKFB3 SERPINE2 PRSS23 HPCAL1 TKT GSTP1 ANGPTL4 MMP9 FBLN1 PKM ALDH1A3 CD74 PRDX1
